Paper: PMC5244968
Source: Rummagene, which extracts columns of genes from supplementary tables. Genes are given as human symbols even where the study used another organism, and not in the table's order.

Column: mmc2.xlsx-S4-Table_S4_Kinase_selctivity_profile_of_XMD7-1; mmc2.xlsx-S5-Table_S5_Kinase_selectivity_profile_of_XMD7-2; mmc2.xlsx-S6-Table_S6_Kinase_selectivity_profile_of_XMD7-27
Genes (285): CDK7, CLK4, STK32B, CLK1, MAP3K10, GSK3A, MKNK1, TNK1, HIPK1, CSNK1G2, MELK, MAP3K11, MAP3K20, NLK, TTK, NTRK1, EPHA1, CAMK2G, MARK2, CDK8, NEK9, EPHB3, MYLK2, IKBKE, DDR2, MYLK, STK26, CDK14, CLK2, AXL, LIMK1, DCLK2, STK35, PIM2, PIM1, MST1R, ULK3, AKT3, CSK, PTK2B, ROS1, PRKD2, SRPK1, PRKG1, NEK5, PRKG2, CDK11A, IRAK3, STK10, LYN, FLT3, SRPK2, CAMK4, TEK, TGFBR1, FLT4, MARK4, MAP2K6, LCK, SRC, NEK1, WEE1, TXK, PHKG2, KDR, CDC42BPA, AURKC, EPHA4, DAPK1, PDGFRB, STK17B, MAP3K3, CDK15, CSNK1G3, STK33, MAP3K4, PIK3CB, EIF2AK2, PKMYT1, INSRR, CSF1R, PAK4, BRAF, PRKCQ, TNNI3K, BRSK2, MAP4K2, CHUK, PKN1, EPHB1, PLK3, ULK1, EGFR, SRPK3, AURKA, CAMK1, ACVRL1, AAK1, CSNK1D, STK11, LIMK2, CAMKK1, MAPKAPK2, CSNK1G1, PRKCD, MYO3B, DAPK2, CHEK1, PHKG1, FER, BRSK1, ERBB4, MET, CDK2, PRKD3, PIK3C2B, DAPK3, EPHB2, FES, TNK2, PLK4, AKT2, PRKD1, DCLK1, TLK1, BMPR2, MAP2K4, CDC42BPG, FGFR1, MKNK2, PIP4K2B, ABL1, ACVR1B, PTK6, MAPK8, MYO3A, KIT, NTRK2, GAK, MAPK1, MYLK4, RET, TNIK, PRKCE, MARK3, PIK3CA, NEK7, STK3, FGFR4, NUAK1, ERBB2, PAK3, MINK1, DDR1, STK16, CDK16, PTK2, EPHA5, RIPK1, MUSK, ACVR2A, EPHB4, CIT, CAMK2D, WEE2, CAMK2B, CDK18, CHEK2, FGFR3, ACVR2B, ACVR1, RIPK2, CAMK2A, AKT1, MAPK10, PAK1, EPHA7, GSK3B, PRKX, CLK3, PLK1, CSNK1E, FYN, STK36, MAPK7, FGFR2, HCK, PDGFRA, LATS1, MAP4K3, IKBKB, BMP2K, MAP4K4, PAK6, ZAP70, MAPK9, CSNK1A1L, CAMK1D, AURKB, EPHA8, TGFBR2, BMPR1B, MAPKAPK5, CDK9, EPHA6, DMPK, BMPR1A, RIOK1, MAPK3, INSR, CSNK2A1, CDK3, RIOK3, SRMS, ALK, TAOK3, PIM3, DYRK1B, RIOK2, SIK2, MARK1, PRKCH, EPHA3, COQ8B, ULK2, PKN2, MERTK, ABL2, BTK, FLT1, CDKL2, ITK, STK32C, STK24, PIK3CG, DCLK3, STK38L, CAMKK2, MAP4K5, COQ8A, ROCK2, NUAK2, TSSK1B, MAP3K9, TLK2, LTK, CDC42BPB, BMX, PAK2, MAP2K1, IGF1R, TIE1, EPHA2, FRK, SLK, CDK17, STK25, NEK2, STK17A, RAF1, CDK11B, PIP5K1A, TESK1, PDPK1, MAPK15, MST1, CAMK1G, MAP2K2, TYRO3, LATS2, ANKK1, MAP2K3, FGR, TAOK1, BLK, RIPK4, SYK, NTRK3, CSNK2A2, MAP3K5, MAP4K1, NEK6, TEC, CDK5, PIK3CD
